Paper: PMC7016296
Gene lists read by software from the paper's tables and supplementary files (Rummagene). Names were converted to human gene symbols, whatever the organism studied; row order is not kept.

Column: main.nxml--Name
Genes (5): ACTC1, COL1A1, MESP1, THY1, TNNT2
